Paper: PMC11641596
Gene lists read by software from the paper's tables and supplementary files (Rummagene). Names were converted to human gene symbols, whatever the organism studied; row order is not kept.

Column: ijms-25-12939.nxml-Table_5-Gene_Name
Genes (17): ERC1, CRNN, MGAT4A, HERC2, NHERF2, TDRD3, FGF18, NPAS2, INPP4A, SLC9A7, AMN, AFF3, GABRG3, PTPRE, KANSL1, ARHGEF11, SPPL2C
